Gene lists read by software from the paper's tables and supplementary files (Rummagene). Names were converted to human gene symbols, whatever the organism studied; row order is not kept.

Genes (902): AASS ABCB6 ABHD12B ABHD17B ABHD18 ABI2 ABITRAM ACADL ACO1 ACOT12 ACOT7 ACSL4 ACTR6 ACTR8 ADAM12 ADCY3 ADCY6 ADGRG6 ADK ADNP ADSS1 AEN AFAP1L1 AFF3 AGA AGAP1 AGO4 AHI1 AHR AIMP1 AIRIM AK5 AKAP12 AKAP9 ALAS1 ALDH7A1 ALPK2 AMMECR1L AMOTL1 ANAPC13 ANGEL1 ANK1 ANK3 ANKH ANKRD50 ANXA5 AP5Z1 APIP APLF APPBP2 APPL2 AQP3 AQP7 ARG2 ARHGAP23 ARHGAP42 ARHGAP8 ARHGEF10 ARHGEF12 ARHGEF26 ARIH1 ARK2N ARL6IP6 ARMC1 ARMS2 ARPC1B ARPC5 ASH1L ATAD5 ATG10 ATM ATMIN ATP2B2 ATP6V1A ATRAID ATRNL1 ATRX ATXN2 ATXN7L3 AVL9 BABAM2 BAG2 BAG5 BBS12 BBX BCAS2 BICD1 BLTP1 BMP1 BMP8B BMPR2 BORA BORCS7 BPTF BRPF3 BTN3A2 C17orf75 C18orf21 C1GALT1C1 C1RL C1S C3 C5 C6orf62 CA14 CACNA1C CACUL1 CALM1 CALM2 CAMK1D CAPN7 CAPZA2 CARD14 CAV1 CBR4 CBX3 CCDC120 CCDC171 CCDC93 CCK CCL11 CCL7 CCNA2 CCND1 CD24 CD302 CD36 CD58 CD59 CD82 CDC25A CDC42BPA CDC42SE2 CDCA8 CDCP2 CDK6 CDK9 CEBPG CENPC CEP63 CERK CFDP1 CFH CGNL1 CHCHD7 CHD2 CHD6 CHEK1 CHFR CHKA CHMP4B CHMP5 CHPF CHRAC1 CHRNA5 CHURC1 CIDEB CLCN3 CLCN6 CLPX CLTA CMBL CNGB3 CNNM2 CNP CNTN5 CNTRL CNTROB COG7 COL18A1 COL4A1 COL4A3 COL4A5 COL5A1 COPRS COQ9 COX15 COX18 COX20 COX4I1 COX6A1 CPEB2 CPQ CR1 CREB3L1 CREBBP CRHBP CRLS1 CRY1 CSNK1G3 CSRP2 CSTA CSTB CTDSPL2 CTH CTNNA1 CTNND2 CTSS CTTNBP2 CUL4B CYB5A CYBB CYP4A11 CYRIA CYRIB DAAM1 DAPK1 DARS1 DBF4 DCAF11 DCAF16 DCAF6 DCN DCP2 DDR1 DEAF1 DEGS1 DENND4A DGLUCY DIP2B DIPK2B DIRAS1 DKC1 DMAC2L DMXL1 DNAJB1 DNAJC19 DNASE1 DOCK10 DOCK7 DPH2 DPH3 DPP8 DPYD DRAM2 DRC9 DTNA DTWD1 DTWD2 DUSP18 DYNC1I2 EAF1 EBF1 ECHDC3 EEF1A1 EFNA5 EGFR EGLN1 EIF1AY EIF2AK4 EIF2S1 EIF3B EIF4H ELL2 ELOVL7 ELP3 EMC8 EME1 EMP2 ENTREP1 EP300 EPB41L1 EPB41L4A EPS15 ERBB3 ERC1 ERCC6L2 ERGIC3 ERLIN2 ERMP1 ESRP2 ESYT2 ETV5 EVC EXOSC6 FADS1 FAM107B FAM13B FAM222B FAM53C FAM89A FANCC FARP2 FBF1 FBH1 FBL FBLIM1 FBLN5 FBN2 FBXL16 FBXL7 FBXO30 FBXO31 FBXO32 FBXO33 FBXO4 FEZ1 FGL2 FIRRM FKBP14 FKBP9 FMOD FNBP4 FNDC4 FOXP1 FRMD4A FRS2 FRYL FUS FXR2 FYRD1 GAB2 GALNT6 GAREM1 GART GATAD1 GBP5 GCM1 GCM2 GDPD3 GFM2 GFPT1 GFUS GGT7 GINM1 GIT2 GKN1 GLMN GM2A GNG12 GNL3L GNPTAB GPATCH2 GPD2 GPLD1 GPSM1 GRHL1 GRID2 GRWD1 GSN GSR GSTA1 GSTM2 GTF2A2 GTF3A GTF3C3 GTPBP1 GTSF1 GULP1 GXYLT1 GYPB H2AC6 H2AZ2 H4C11 H6PD HAPSTR1 HARS2 HAS3 HDLBP HERPUD2 HIC2 HLA-DPB1 HLA-DQB1 HMGCR HNRNPA0 HNRNPA3 HNRNPH3 HP1BP3 HPCAL4 HPS5 HSD17B7 HSPA14 HTRA3 HTT IARS2 ID2 IDS IFI44L IFNAR2 IFT25 IGF1R IGF2BP2 IGF2BP3 IL33R IL6R ILKAP IMMP2L INTS4 INTS7 IPCEF1 IREB2 IRF2 ISLR2 ITFG1 ITGA2 ITGA8 IVD JMJD1C JRK KANK1 KCNB1 KCNJ3 KDM4B KIF15 KIF16B KIF21B KLF3 KLHDC2 KLHL25 KLHL42 KLHL5 KMT2E KREMEN1 KRT23 KRTAP4-7 L3MBTL4 LAMB1 LARP4 LATS2 LBP LETM1 LHX2 LIMD1 LMO2 LNPK LOXL1 LPCAT3 LPIN1 LPIN2 LPP LRCH2 LRP8 LRRC31 LRRC57 LRRC58 LRRC8A LRRFIP2 LSM5 LSP1 LST1 LTBP2 LTF LTN1 LTV1 LYST LZIC MAK MAML2 MAP3K20 MAP3K4 MAP3K6 MAP4K4 MAP7D3 MAPDA MAPK8 MAPK9 MAPKBP1 MARS2 MASTL MAU2 MBOAT1 MBTD1 MCAM MCM4 MCOLN3 MECOM MED17 MED4 MEF2A MEGF8 METTL2B MFN1 MFSD8 MGAT4A MIB1 MIEF1 MINK1 MINPP1 MLYCD MME MMP15 MNAT1 MOB1A MOBP MOCS3 MON1B MPI MRPS14 MRPS18C MRPS27 MRPS9 MRTO4 MSH6 MSL1 MSL2 MSMO1 MTCH2 MTCL1 MTERF4 MTF2 MTM1 MTMR3 MTMR9 MTR MTREX MYL6 MYO1D MYOZ3 MYT1L N4BP2L2 NANS NAPEPLD NCAN NCF2 NCOR2 NDC80 NDUFB5 NDUFS7 NECTIN4 NEDD4L NEURL1 NFASC NFE2L2 NFE2L3 NFKB1 NGLY1 NIPAL1 NIPAL3 NIT1 NIT2 NKIRAS2 NME2 NNT NOD1 NOLC1 NOM1 NPAS2 NPAS3 NQO1 NR2F2 NSMCE2 NSUN4 NT5M NTPCR NTRK2 NUP153 ODAD2 OGA OIT3 OLFM1 ORC4 ORC6 OSBPL1A OTUD3 OTUD7B P2RX7 P4HB PABIR1 PABPC4 PAFAH1B1 PAK6 PALS1 PAN2 PANK1 PANK3 PAPPA PARD3 PARP4 PAX8 PC PCBP2 PCDHGC3 PCF11 PCMTD1 PCSK5 PCSK7 PCYOX1 PCYOX1L PDCD4 PDCD5 PDE11A PDE4DIP PDE7A PDE8A PDIA3 PDLIM4 PDLIM5 PDPK1 PELO PEX11A PEX14 PGCKA1 PGRMC2 PHAF1 PHC2 PHETA1 PHF21A PHKA1 PHKA2 PICALM PIGK PIGX PIK3C3 PIK3R2 PIPOX PLCB1 PLCD1 PLCG2 PLEKHM2 PLGLB1 PLGRKT PLXDC2 PNCK POFUT1 POLR2A POLR2K POMT1 POT1 POU2F2 PPARG PPM1A PPM1D PPP1R10 PPP1R12A PPP1R8 PPP1R9B PPP2R5D PPP4R3B PPP6C PPTC7 PRDM4 PRDX2 PRG2 PRKACA PRKCD PRPF40A PRPSAP1 PRRC2C PSD3 PSENEN PSG3 PSMA2 PSMB2 PSMC3 PSMD12 PSMD7 PSRC1 PTBP3 PTDSS1 PTH1R PTK2 PTPN1 PTPN12 PWWP2A RAB1A RAB27B RAB2A RAB2B RAB6A RABL3 RABL6 RAF1 RAPGEF3 RARRES1 RASA2 RASAL2 RBFA RBFOX1 RBL1 RBM18 RBM39 RBM4 RBM5 RBP1 RBSN RCHY1 REEP1 RGPD8 RGS5 RHAG RHBDD1 RHCE RHOA RHOBTB3 RIC1 RIC3 RIOK3 RIPOR2 RMC1 RNF13 RNF138 RNF149 RNF152 RNF19A ROCK1 RPL10A RPL21 RPL37 RPL38 RPL41 RPLP1 RPS2 RPS23 RPS6KA3 RRAGD RSF1 RUFY2 S100A6 S100A8 SAMHD1 SAR1B SATB1 SCAF11 SCAPER SCARB1 SDC1 SDC2 SDK1 SEC61A1 SEC63 SEPTIN4 SEPTIN5 SEPTIN7 SERPINB1 SERPINC1 SETD2 SF3B3 SGPL1 SGSM1 SGTB SH3GLB1 SH3TC2 SHROOM4 SIAE SKA2 SLC12A7 SLC13A3 SLC16A1 SLC20A1 SLC25A12 SLC25A42 SLC31A1 SLC35B4 SLC35F2 SLC38A2 SLC39A14 SLC3A1 SLC40A1 SLC50A1 SLC7A2 SLFN5 SMAD4 SMARCA2 SMARCC1 SMIM14 SNCA SOCS7 SOD1 SON SP1 SPAG5 SPAG9 SPATA21 SPECC1 SPECC1L SPRY3 SS18L1 SSH1 ST3GAL2 ST3GAL3 STAG2 STAM STIL STIM1 STIMATE STK38 STK4 STMN2 STRIP2 STRN4 STX3 STX5 STXBP5 STYXL1 SULT1C2 SULT1E1 SUPV3L1 SUZ12 SYN2 SYNE1 SYNRG SYPL1 SZT2 TAB2 TAOK1 TASOR2 TBC1D22A TBCA TCF12 TCF20 TCF7L1 TF TFRC TGFBR3 THRA TIFA TIPARP TLCD5 TLN1 TMEFF2 TMEM167B TMEM184C TMEM185B TMEM229B TMEM59 TMEM87A TMF1 TMT1A TOB1 TOGARAM1 TOLLIP TOR1AIP1 TOR1AIP2 TPI1 TPRG1L TRIM28 TRIO TRNT1 TRPC1 TSC22D1 TSC22D3 TSPAN5 TSPYL4 TTC7A TTF2 TUT1 UBE2V1 UBXN2A UHRF2 USP12 USP34 USP37 USP39 USP46 VGLL3 VKORC1L1 VPS26A VPS26C VPS35 VPS37B VSTM4 WDCP WDR20 WDR27 WDR31 WDR33 WEE1 WIPF2 WNK1 WSCD1 WWOX XKRX XRN1 YES1 YIPF6 YPEL3 YPEL5 YRDC YWHAZ ZC3H12B ZDHHC4 ZMYM4 ZMYND8 ZNF136 ZNF148 ZNF169 ZNF185 ZNF195 ZNF207 ZNF226 ZNF232 ZNF24 ZNF253 ZNF317 ZNF318 ZNF335 ZNF429 ZNF43 ZNF440 ZNF501 ZNF516 ZNF525 ZNF544 ZNF551 ZNF573 ZNF596 ZNF610 ZNF721 ZNF764 ZNF777 ZNRF1 ZXDC
Column: 304029.f1.xlsx-119_RB_genes-study_1_Identification_of_genes_associated_with_tumorigenesis_of_retinoblastoma_by_microarray_analysis
Caption: Supplementary Material includes Supplementary S1: This file includes two sheets. The first one shows the differentially expressed genes in two previous RB studies and the 119 overlap RB genes. The second sheet shows all the positive samples and negative samples used in this study. The ration between positive and negative samples is 1:50. The corresponding Ensembl protein IDs were given. Supplementary S2: This file contains twenty sheets. For each dataset, there were two tables, of which one is MaxRel feature table ranked according to the relevance between the features and the class of the samples and the other one is the mRMR feature table ranked according to the redundancy and relevance to the features of the samples. Supplementary S3: The sensitivity (Sn), specificity (Sp), accuracy (Ac), Matthews's correlation coefficient (MCC) generated by each run of the IFS for each of the ten datasets. Supplementary S4: The final optimal 1069 features including 1061 GO terms and 8 KEGG pathways. Supplementary S5: IFS curves for the rest nine datasets. Supplementary S6: GO and KEGG enrichment result for 119 RB genes  Click here for additional data file

Genes (1725): A2M AACS AARS2 ABCA8 ABCB1 ABCB10 ABCG2 ABHD3 ABI3BP ABLIM1 ABR ACADSB ACAT2 ACBD6 ACLY ACOX1 ACP1 ACSL5 ACSS3 ACVR2B ADAP1 ADARB1 ADCY2 ADD2 ADD3 ADGRA2 ADO ADSS2 AEN AGBL3 AGBL5 AHCTF1 AHCY AHCYL2 AHNAK AIF1 AJUBA AK5 AKAP12 AKAP5 AKT3 ALDH1A3 ALDH2 ALDH6A1 ALG9 ALK ALMS1 ALOX5AP ALPK1 ALYREF AMH AMIGO2 AMMECR1 ANKLE2 ANKRD35 ANKRD40 ANLN ANO10 ANTXR1 ANXA11 ANXA4 ANXA7 APBB1IP APBB2 API5 APLP2 APP ARAP2 ARHGAP1 ARHGAP11A ARHGAP18 ARHGAP19 ARHGAP23 ARHGAP24 ARHGAP28 ARHGAP29 ARHGEF3 ARHGEF6 ARID2 ARID5B ARK2C ARL1 ARL17B ARL4C ARL6IP6 ARSD ASAH1 ASF1B ASPA ASPH ASPM ASRGL1 ATAD2 ATAD5 ATG14 ATIC ATL3 ATMIN ATP10D ATP2B4 ATP6V0E1 ATP8A2 AURKA AURKB AVPI1 AZI2 B3GNT2 B3GNT9 B4GALT2 BAG6 BAMBI BARD1 BBIP1 BBX BCAR3 BCL6 BCL9L BCOR BDH2 BDKRB1 BEND4 BICD1 BIRC5 BLM BLMH BLTP3A BLVRB BMP2 BMPER BNC2 BNIP2 BOC BRCA1 BRD8 BRI3BP BRIX1 BRPF3 BTF3L4 BTG3 BTN3A1 BTN3A2 BTN3A3 BUB1 BUB1B BUB3 BUD13 C1GALT1 C1S C2 C3 C3AR1 C4A CABLES2 CACNA2D3 CACNB3 CACYBP CADPS CALM3 CANX CAPN3 CAPN5 CASK CASP2 CASP6 CASP8AP2 CAST CAV1 CAV2 CAVIN4 CBLN1 CBX1 CBX2 CBX3 CBX5 CBX6 CCDC112 CCDC138 CCDC15 CCDC74A CCDC77 CCDC80 CCDC82 CCDC88A CCHCR1 CCNA1 CCNA2 CCNB1 CCNB2 CCND2 CCNE1 CCNE2 CCNF CCNG1 CCNL2 CCNT2 CCP110 CCR1 CCSER2 CCT2 CCT3 CCT5 CCT6A CCT8 CD164 CD44 CD47 CD59 CD74 CDC14B CDC20 CDC23 CDC25A CDC25C CDC45 CDC5L CDC6 CDC7 CDCA2 CDCA3 CDCA4 CDCA5 CDCA7 CDCA7L CDCA8 CDK5R1 CDK5RAP3 CDK8 CDKL3 CDKN2C CDKN3 CDO1 CDR2 CDT1 CEBPD CEL CELF1 CELF2 CELF3 CENPA CENPE CENPF CENPH CENPI CENPK CENPL CENPM CENPN CENPO CENPU CENPV CEP135 CEP152 CEP170 CEP192 CEP295 CEP41 CEP55 CEP57 CEP72 CEP76 CEP78 CEP85 CEP97 CFC1 CFH CFI CFLAR CGNL1 CHADL CHAF1A CHAF1B CHD1L CHEK1 CHIC1 CHML CHMP2B CHN2 CIB1 CIP2A CISD2 CIT CITED2 CKAP2 CKAP2L CKAP5 CKS2 CLDN10 CLGN CLIC5 CLIP1 CLK2 CLN5 CLN6 CLU CMTR1 CMYA5 CNIH4 CNKSR3 CNN2 CNOT10 CNOT9 CNTN3 CNTN4 CNTNAP2 COCH COIL COL4A5 COL9A3 COLEC12 COPS3 COPZ2 CORO2A COX5B COX7A1 CP CPAP CPNE8 CPSF3 CPSF6 CPT1A CRACD CREB3L2 CREB3L4 CREBZF CRIM1 CRISPLD2 CRTAP CRY2 CRYAB CRYL1 CSE1L CSF1 CST3 CSTF3 CTDSPL2 CTNNA1 CTNND1 CTPS1 CTSB CTSK CTSO CX3CR1 CXCL12 CXCR4 CYB5R3 CYBRD1 CYFIP1 CYGB CYLD CYP27B1 CYP39A1 CYP4V2 CYP4X1 CYTH3 DAB2 DACT1 DAP3 DARS2 DAXX DAZAP2 DBF4 DCAF10 DCAF6 DCAF7 DCK DCLRE1B DCN DCP2 DCT DDB2 DDR2 DDX11 DDX18 DDX39A DDX46 DDX50 DDX55 DDX60 DEK DEPDC1 DEPDC1B DERA DESI2 DGAT2 DHFR DHRS13 DHRS3 DHX15 DHX40 DHX9 DIAPH3 DLAT DLC1 DLGAP5 DMD DMXL2 DNA2 DNAH14 DNAJB5 DNAJC9 DNMT1 DNMT3B DOCK1 DOCK5 DOK5 DONSON DOT1L DPP10 DPP4 DPYD DRC8 DSCC1 DSN1 DSP DTL DUSP12 DUSP4 DUT DXO DYNC2I2 E2F1 E2F2 E2F3 E2F7 E2F8 EBF1 EBP ECT2 EDNRB EED EEIG1 EEIG2 EFCAB14 EFEMP1 EGFL6 EGFLAM EGFR EHMT2 EIF2S2 ELAVL1 ELAVL2 ELL2 ELOVL2 ELOVL6 EME1 ENAH ENO3 ENOPH1 ENPP2 ENPP5 ENTPD3 EPAS1 EPDR1 ERBB2 ERBB3 ERCC6L ERO1A ESPL1 ESR1 ETNK1 ETV5 EVI5 EXO1 EXO5 EXOSC9 EYA2 EZH2 F13A1 F2RL2 F3 F8 FADS1 FADS3 FAF1 FAM110A FAM110C FAM111B FAM117B FAM131B FAM13A FAM13C FAM20B FAM24B FAM50B FAM53B FAM76B FANCA FANCD2 FANCE FANCG FANCI FANCL FASTKD1 FAT4 FBN1 FBXL20 FBXO11 FBXO2 FBXO43 FBXO45 FBXO5 FDPS FEN1 FEZ1 FGFR1 FHL1 FIGNL1 FKBP5 FKBPL FLT1 FLVCR1 FMN2 FMO2 FNBP4 FNDC3B FOXM1 FOXN4 FRAS1 FRS2 FSD1 FSTL1 FTH1 FUBP1 FYB1 FYCO1 G2E3 GAB1 GABBR1 GABRB2 GAD1 GALNT10 GALNT11 GALNT12 GALNT15 GALNT17 GAS2L3 GAS7 GCAT GCLC GDAP1L1 GEN1 GFPT1 GGCT GGH GHR GIMAP5 GINS1 GINS2 GINS3 GIT2 GJC1 GKAP1 GLCCI1 GLDN GLG1 GLI3 GLIPR1 GLUL GMNN GMPS GNAS GNAT2 GNG4 GNG7 GNS GOLGA8A GPANK1 GPC2 GPD1L GPD2 GPHRA GPHRB GPR137C GPR157 GPR180 GPR19 GPRASP3 GPRC5B GPSM2 GPX8 GSN GSTK1 GSTM3 GSTM5 GSTO2 GTPBP1 GTPBP2 GTSE1 GUCY1A1 GUCY1B1 GULP1 H1-2 H2AZ1 H2AZ2 H2BC5 H4C16 HACD4 HADH HADHB HAUS1 HAUS3 HAUS6 HCN3 HDAC2 HDC HELLS HEPH HERC6 HES1 HIBADH HIC2 HIVEP2 HJURP HLA-DMA HLA-DMB HLA-DRA HLA-DRB1 HLA-E HLF HLTF HMGA1 HMGB2 HMGB3 HMGCLL1 HMGCR HMGN2 HMMR HNMT HNRNPA1 HNRNPA2B1 HNRNPA3 HNRNPAB HNRNPH3 HNRNPM HNRNPR HNRNPU HPCAL1 HS6ST3 HSD17B12 HSD17B14 HSF2 HSPA13 HSPA4L HSPB8 HSPD1 HTRA1 HUNK HVCN1 HYLS1 IARS1 ID2 IER3IP1 IFIH1 IFIT1 IFIT2 IFIT3 IFIT5 IFITM1 IFITM2 IFITM3 IFT80 IFT81 IGDCC3 IGDCC4 IGF1 IGF2 IGF2BP3 IGFBP5 IGFBPL1 IGSF21 IGSF3 IL13RA1 IL17D IL1R1 IL6ST ILF3 IMPACT INPP5A INSM1 INTS7 IPO5 IPO7 IPO9 IQCB1 IQCK IRAG1 ISL2 ITGAL ITGB1 ITGB4 ITGB5 ITGB8 ITIH5 ITM2A ITM2B ITPR1 IVNS1ABP JAG1 JARID2 JCAD JPH1 JPT1 KANK4 KAT2B KATNAL1 KCMF1 KCNAB1 KCNB2 KCNE3 KCNJ2 KCNQ1 KCNQ2 KCNQ4 KCTD12 KCTD14 KCTD3 KDM1A KDM2B KDR KHDRBS1 KIAA1217 KIAA1586 KIAA1958 KIF11 KIF14 KIF15 KIF18A KIF18B KIF20A KIF20B KIF23 KIF2A KIF2C KIF4A KIF7 KIFC1 KIT KITLG KLF15 KLHL21 KLHL23 KLHL3 KLHL36 KLHL42 KNL1 KNTC1 KPNA2 KPNB1 KYNU LAMP1 LAMP2 LARP1B LATS2 LBR LCORL LDB2 LGALS3BP LGI1 LIFR LIG1 LILRB1 LIMCH1 LIMK2 LIN28B LIN9 LITAF LMAN1L LMAN2L LMF1 LMNB1 LMNB2 LNX1 LONRF3 LOXL4 LPAR6 LPCAT2 LPGAT1 LPXN LRCH2 LRCH3 LRFN1 LRP1 LRP10 LRP12 LRPPRC LRR1 LRRC8B LSR LTBP2 LUC7L2 LUM LY86 LYL1 MACROH2A1 MAD2L1 MAFB MAGED4B MAL MAML2 MAN1A1 MAN2A1 MAN2A2 MAN2B2 MANEA MAOB MAP2K3 MAP3K5 MAP3K8 MAP6 MAPK8 MAPRE1 MARK1 MAST4 MASTL MATCAP2 MATR3 MBD2 MBD4 MBNL1 MBNL2 MBP MCAM MCCC2 MCFD2 MCM10 MCM2 MCM3 MCM4 MCM5 MCM6 MCM7 MCM8 MDC1 MDFIC MDM2 ME3 MEA1 MED28 MEF2C MELK MEMO1 MET METAP1 MEX3A MFAP4 MGAT4A MIB1 MID1 MID2 MIOS MIS12 MKI67 MLLT11 MMD MMP2 MMUT MND1 MNDA MNX1 MOB3B MON2 MPHOSPH9 MPP3 MRM2 MRPL39 MRPL9 MRPS18B MRS2 MSH2 MSH5 MSH6 MSL1 MSN MSRB3 MT-ND2 MT1E MT1F MT1G MT1H MT1HL1 MT1M MT2A MTF2 MTFR2 MTHFD2 MTPAP MTX3 MX1 MXRA7 MYB MYBL1 MYBL2 MYCBP2 MYCN MYCT1 MYEF2 MYH10 MYO16 MYO19 MYO1E MYO3B MYOF MYRIP N4BP2 N4BP2L1 NAALAD2 NACC2 NALCN NANOS1 NANP NAP1L2 NAP1L4 NAV3 NBPF10 NCALD NCAPD2 NCAPD3 NCAPG NCAPG2 NCAPH NCOA3 NDC1 NDC80 NEBL NEDD9 NEIL3 NEK2 NELFA NEMP1 NEXMIF NFAT5 NFE2L1 NFE2L2 NFIA NFIC NFIX NFKBIB NFYA NHP2 NIBAN1 NIT2 NLRC5 NMI NMU NNT NOL4 NOP56 NOTCH1 NOTCH2 NOVA1 NPAT NPC2 NQO1 NR2F2 NR3C1 NR3C2 NRM NSD2 NSFL1C NSL1 NT5C3A NT5DC2 NTAQ1 NTRK3 NUAK1 NUCKS1 NUDT11 NUF2 NUP107 NUP133 NUP153 NUP155 NUP160 NUP210 NUP50 NUP58 NUP62 NUSAP1 NVL OAF OAS1 OBI1 ODC1 ODF2 OIP5 OMG OPA1 OPCML ORAI3 ORC6 OSBPL10 OSBPL1A OSBPL6 OSTM1 OXSR1 P2RY1 P3H2 PABPC1L PAG1 PAICS PALB2 PAM PAPSS1 PAPSS2 PAQR3 PARM1 PARP1 PARP2 PARP6 PARP9 PARVA PASK PAXIP1 PBK PBRM1 PBX1 PBXIP1 PCDH18 PCDH7 PCDHA2 PCDHB2 PCDHB3 PCGF5 PCGF6 PCLAF PCMTD1 PCNA PCNT PCNX1 PCSK5 PCSK6 PCYT1A PDCD4 PDE4A PDE5A PDE7A PDE7B PDGFA PDGFD PDGFRA PDK1 PDLIM5 PDPN PDS5A PDSS1 PDZRN4 PECAM1 PEG10 PEX5L PFKFB2 PGAP1 PGBD1 PGBD5 PGM2 PGM5 PHC1 PHC3 PHF11 PHF19 PHF20 PHF21B PHLDA1 PHTF2 PID1 PIDD1 PIK3C2A PIK3CD PIMREG PIP5K1B PIR PKMYT1 PKNOX2 PLAAT1 PLAAT3 PLAAT4 PLAT PLBD1 PLCL1 PLCXD1 PLEKHA2 PLK1 PLK4 PLP1 PLPBP PLPP3 PLSCR4 PLXNC1 PM20D2 PMAIP1 PMP22 PNN POC1A POGLUT2 POLA1 POLA2 POLD1 POLD2 POLD3 POLE POLE2 POLH POLQ POLR2B POLR2D PON2 PPARA PPAT PPFIA4 PPIA PPM1A PPM1D PPP1CC PPP2R5A PPP4R4 PRC1 PRELID3A PRELID3B PRELP PRIM1 PRKAB2 PRKAR2B PRKCA PRKCB PRKCE PRKCI PRKD3 PRKDC PRKG1 PRKX PROS1 PROX1 PRP4K PRPH PRRC1 PRRT2 PRTFDC1 PRUNE1 PSEN2 PSIP1 PSMB7 PSMC3IP PTBP2 PTEN PTGDS PTGES3 PTGR3 PTP4A1 PTPDC1 PTPRB PTPRF PTPRG PTPRK PTPRM PTPRO PTTG1 PXMP2 PYGB RAB11FIP1 RAB20 RAB27B RAB29 RAB31 RAB34 RAB3C RAB6B RABGAP1L RABIF RACGAP1 RAD1 RAD18 RAD21 RAD23B RAD51 RAD51AP1 RAD51C RAD54L RAE1 RAI2 RALA RALB RALGPS2 RAN RANBP1 RANBP9 RAPGEF4 RARRES1 RARRES2 RASA3 RASGRF2 RASL12 RASSF2 RBBP4 RBBP8 RBBP9 RBFOX2 RBL1 RBL2 RBM15 RBM25 RBM33 RBM8A RBMS2 RBMX RCAN2 RCBTB1 RCC2 RCCD1 RCN2 RDH10 RDH11 RDM1 REC8 RECQL4 REEP5 REST RETREG2 RFC3 RFC4 RFC5 RFTN1 RFWD3 RFX5 RFX7 RGPD5 RHBDL3 RHEBL1 RHOJ RHOQ RHOT1 RIF1 RILPL1 RIPK2 RIPPLY3 RMI1 RNASEH2A RNASET2 RNF138 RNF144A RNF180 RNF183 RNF26 RNF43 RNF8 RNFT2 RNLS ROBO2 RPA1 RPAP3 RPRD1B RPS6KA2 RPS6KA5 RRAGC RRBP1 RRM1 RRM2 RSBN1L RTKN2 RTN3 RTP4 RTTN RWDD2B RXRG S100B S100PBP S1PR1 SAAL1 SAC3D1 SACK1D SACK1H SAE1 SAFB SALL1 SAMD4A SAMD5 SAMD9L SASH1 SATB1 SCAMP2 SCAND3 SCARA5 SCCPDH SCML2 SCN2B SCN7A SDCCAG8 SEC22B SEC61A2 SEC62 SEH1L SELENBP1 SELENOP SEMA3A SEMA4F SENP1 SEPTIN8 SERF2 SERINC2 SERPINA1 SERPINB9 SERPINF1 SERPING1 SERPINI1 SERTAD4 SET SETD4 SETD7 SETDB1 SEZ6 SFMBT1 SFPQ SFXN1 SGMS1 SGO2 SH3BGRL SH3BGRL2 SH3D19 SH3GL3 SH3KBP1 SH3PXD2B SH3RF3 SHCBP1 SIDT2 SIGIRR SINHCAF SIX4 SIX5 SIX6 SKA2 SKP2 SLAIN2 SLBP SLC12A2 SLC12A7 SLC13A3 SLC15A3 SLC16A14 SLC16A4 SLC1A2 SLC20A1 SLC22A5 SLC24A1 SLC24A3 SLC25A15 SLC26A6 SLC29A3 SLC2A10 SLC2A13 SLC35B4 SLC35D2 SLC36A4 SLC39A10 SLC39A8 SLC44A1 SLC48A1 SLC4A8 SLC60A1 SLC67A1 SLC6A15 SLC7A1 SLC7A2 SLC7A6 SLC9A9 SLCO1C1 SLCO5A1 SLF1 SLFN13 SLMAP SMAD6 SMARCA4 SMARCAD1 SMARCC1 SMARCE1 SMC1A SMC2 SMC3 SMC4 SMCHD1 SMIM3 SMOC2 SMPD4 SMYD3 SNAP23 SNRNP200 SNRNP48 SNRPA1 SNRPC SNRPD1 SNTB1 SNTB2 SNX1 SNX18 SNX21 SNX3 SNX9 SOBP SOCS6 SOX11 SOX12 SP110 SP5 SPAG5 SPART SPC24 SPC25 SPIN4 SPINT2 SPNS2 SPOCK1 SPRED1 SPRED2 SPRY2 SPRYD3 SPTBN1 SQLE SQSTM1 SRP9 SRPK1 SRSF1 SRSF10 SRSF2 SRSF3 SRSF7 SSPN SSRP1 SSTR1 SSX2IP ST3GAL1 ST6GALNAC3 ST7 ST7L ST8SIA2 STAT2 STAT3 STAT5A STEAP4 STIL STMN2 STRADB STX3 STXBP5L SUCLG2 SUGP1 SUGP2 SULF1 SULF2 SUPT3H SUSD3 SUV39H2 SUZ12 SV2A SVIL SVIP SYK SYNM SYNPO2 SYT11 SYT14 SYTL4 TACC1 TACC3 TADA1 TADA2B TAF1A TAF5 TAFA2 TAFA4 TANC1 TAP2 TBC1D23 TBC1D31 TBC1D9 TBCE TBX2 TBX3 TCEA3 TCEAL7 TCERG1 TCF19 TCF4 TCF7L2 TDG TDP1 TDRKH TEAD2 TECPR2 TENT5A TES TET1 TET3 TEX10 TEX14 TEX15 TFAM TFAP2A TFPI TFPI2 TFRC TGFB2 TGFBR1 TGM2 THNSL2 THRB THRSP THSD7B THUMPD2 TIA1 TIGD3 TIMCC TIMELESS TIMM50 TJP1 TJP3 TK1 TLK2 TLR3 TLR7 TM6SF1 TM9SF3 TMBIM4 TMCC3 TMEFF1 TMEM109 TMEM132E TMEM14B TMEM14C TMEM151B TMEM167B TMEM169 TMEM170B TMEM176A TMEM176B TMEM177 TMEM200A TMEM255A TMEM37 TMEM38B TMEM47 TMEM63A TMEM68 TMEM97 TMOD1 TMPO TMSB15A TMT1A TMTC1 TMX1 TNFAIP3 TNFRSF14 TNFSF13 TNFSF13B TNIK TNS1 TNS3 TOB1 TOLLIP TOP2A TOP3A TOPBP1 TPD52L1 TPM1 TPP1 TPR TPRG1L TPX2 TREX1 TRIM22 TRIM24 TRIM37 TRIM59 TRIM61 TRIM8 TRIOBP TRIP11 TRIP13 TRIP6 TRMT5 TRO TROAP TRPS1 TSC22D1 TSC22D3 TSPAN9 TST TTC13 TTC23L TTC31 TTF2 TTI1 TTK TTLL7 TUBB TUBB2B TUBG1 TUFT1 TUSC3 TXNDC16 TYMS TYRP1 UACA UBA2 UBALD2 UBAP2L UBE2C UBE2L6 UBE2T UBR5 UBR7 UGT8 UHRF1 UHRF2 UNC13C UNC5B UNG URB2 USP1 USP13 USP3 USP34 USP37 USP46 USP48 USP53 USP9X UST VAMP3 VAMP4 VANGL2 VARS2 VASH2 VASN VCAM1 VEZF1 VGLL3 VIM VPS13A VPS13D VRK1 VWA5A VWA8 WARS1 WDHD1 WDR26 WDR27 WDR33 WEE1 WFS1 WLS WNT2B WNT3 WNT5B WRNIP1 XK XPNPEP3 XPO1 XPO5 XPR1 XRCC1 XRCC5 YAF2 YAP1 YBX3 YPEL1 ZBED4 ZBTB18 ZBTB20 ZBTB26 ZBTB4 ZBTB44 ZBTB47 ZBTB5 ZC3HAV1L ZCCHC24 ZCCHC8 ZDHHC13 ZDHHC23 ZFHX3 ZFP36L1 ZKSCAN4 ZMIZ1 ZNF107 ZNF180 ZNF184 ZNF20 ZNF232 ZNF266 ZNF273 ZNF281 ZNF311 ZNF318 ZNF324 ZNF358 ZNF367 ZNF43 ZNF449 ZNF451 ZNF512 ZNF519 ZNF529 ZNF551 ZNF595 ZNF606 ZNF608 ZNF639 ZNF664 ZNF678 ZNF680 ZNF681 ZNF682 ZNF711 ZNF792 ZNF821 ZNF827 ZNF83 ZNF830 ZNF85 ZNF92 ZNF93 ZNFX1 ZNRF2 ZRANB3 ZSCAN12 ZSCAN16 ZSCAN9 ZWINT ZXDC
Column: 304029.f1.xlsx-119_RB_genes-Unnamed_1

Genes (117): AK5 AKAP12 ARHGAP23 ARL6IP6 ATAD5 BBX BICD1 BRPF3 BTN3A2 C1S C3 CAV1 CBX3 CCNA2 CD59 CDC25A CDCA8 CFH CGNL1 CHEK1 COL4A5 CTDSPL2 CTNNA1 DBF4 DCAF6 DCN DCP2 DPYD EBF1 EGFR ELL2 EME1 ERBB3 ETV5 FADS1 FEZ1 FNBP4 FRS2 GFPT1 GIT2 GPD2 GSN GTPBP1 GULP1 H2AZ2 HIC2 HMGCR ID2 IGF2BP3 INTS7 KIF15 KLHL42 LATS2 LRCH2 LTBP2 MAML2 MAPK8 MASTL MCAM MCM4 MGAT4A MIB1 MSH6 MTF2 NDC80 NFE2L2 NIT2 NNT NQO1 NR2F2 NUP153 ORC6 OSBPL1A PCMTD1 PCSK5 PDCD4 PDE7A PDLIM5 PPM1A PPM1D RAB27B RARRES1 RBL1 RNF138 SATB1 SKA2 SLC12A7 SLC13A3 SLC20A1 SLC35B4 SLC7A2 SMARCC1 SPAG5 STIL STMN2 STX3 SUZ12 TFRC TMT1A TOB1 TOLLIP TSC22D1 TSC22D3 TTF2 UHRF2 USP34 USP37 USP46 VGLL3 WDR27 WDR33 WEE1 ZNF232 ZNF318 ZNF43 ZNF551 ZXDC
Column: 304029.f1.xlsx-119_RB_genes-Unnamed_2

Paper: PMC3755425
